Paper: PMC11814191 (part 1 of 4)
Source: Rummagene, which extracts columns of genes from supplementary tables. Genes are given as human symbols even where the study used another organism, and not in the table's order.

Column: 41467_2025_56821_MOESM3_ESM.xlsx-Supplementary_Data_2-Supplementary_Data_2_Subtype-specific_differentially_expressed_genes_in_bulk_RNA-seq
Genes (339): RHOU, SMIM10, NEB, YPEL4, EFHC2, TRIM47, COL22A1, XK, CD44, SLC1A2, RYR2, ILDR2, RILP, GREB1, SLC7A11, KCNE4, DRC11, MPP7, WSCD1, TC2N, GSTM2, RGS9, RGS7, MINAR1, LZTS1, METTL27, COCH, SHC3, ABCA12, BRINP1, KLHL13, ZP1, CFAP300, RGS11, SLC12A5, EBF1, DACT1, FAT1, ESR1, LEPR, PITPNM2, CX3CL1, KBTBD8, EGFR, MYC, CGNL1, CDH10, UNC5D, RAB26, ASB4, SPATA18, SAMD11, KLHDC8A, PSRC1, TMEM163, KBTBD11, CLDN9, IQGAP2, LRRC10B, LLGL2, B3GNT5, NAV2, CDH3, MITF, PTPRE, NAT16, CLDN1, DMKN, VWA3A, KCNA4, CPM, OPCML, SCN1B, DUSP5, MRLN, SEMA6B, SPRY4, FAM153A, KLHL41, ETNK2, TIMP4, APOL1, FMN1, MYH6, GPM6A, STX3, KCNA3, TMEM200A, KCNQ1, SACS, MYH14, PRSS22, MB, FAIM2, ESM1, LAMC2, USP53, FMNL2, SEMA5A, TLE1, ZNF711, MYORG, SCN9A, TAFA2, BMP5, COL12A1, INSYN1, RASA3, ITPR2, ITIH5, CA8, CGREF1, KCNA5, SMO, FRMD4B, ENPP1, FAM24B, TENT5C, SAMSN1, CHST1, ZFPM2, ATP6V1C2, ENC1, MAOB, RALYL, ACHE, DOCK2, DMRTA2, TTC39C, DGKH, HPCAL1, FAM181B, HIF3A, STEAP3, NHERF1, KCNH6, GABRB1, ATP1A3, PDZD2, CRABP2, NLRC5, SLC1A1, TNFRSF19, CACNA1A, ECE1, MPPED2, ARHGAP36, CEMIP2, LIN7A, STAC, POPDC1, UNC5A, NEFH, EPSTI1, TMEM255A, TMPRSS6, PTPRD, PITX2, ANKRD24, NBL1, PLCH2, CLCN5, PREX2, NRN1, GALNT17, FOSL2, NKAPL, BRINP2, BANK1, BAALC, RASEF, BTC, TMEM184A, CPNE4, GASK1B, NCS1, TGFBR3L, ENO3, CACNG7, ADCYAP1R1, SAMD4A, ALDH1A2, MEIS3, SLC2A13, THY1, AKAP12, APOL4, DUSP4, MESP1, MEGF10, NEFM, AMIGO2, CGA, STX1B, KIF21B, SBK1, FAM167A, HES6, NTRK2, CNTN3, GAREM1, DCDC2, VANGL2, CDHR1, UNC13C, GPRIN3, PCDH8, ZNF467, MYO15A, MET, RSKR, IRS4, PLAGL1, MRO, FBXL7, MAPK11, GNAL, FUT9, MFSD2A, SLC39A8, PACSIN1, PKDCC, ALCAM, LARGE2, MRAP2, SYT16, BET1, LDLRAP1, GPT, ZCCHC18, SLC24A3, ANGPT1, RGS7BP, FAM162B, ADAMTSL1, TSPAN2, MTHFD1L, ADGRG2, RTN4RL1, CACNG6, KIAA1217, RASD1, PXDN, SYN3, SUSD4, PLA2G7, MYO1B, KCNA2, ELMOD1, IRAK3, ID4, PTGS1, KCNJ9, PCDH9, RPS6KA2, SLC2A10, TIAM1, CADM2, ETV5, RERG, COLGALT2, GDPD2, TLE3, PTPN13, LRRTM3, FRMPD1, PLAAT1, AKR1B10, RXRG, STOX1, SYTL4, FBXO27, NDRG1, CECR2, FSTL4, CSGALNACT1, PCED1B, GRIK2, FHL2, SACK1H, ADH1B, PCYT1B, CACHD1, LURAP1L, CD82, LMOD1, MBNL3, CACNG8, MGAT3, MERTK, STUM, TDRD9, NECTIN3, MSTN, CNNM1, CACNA2D1, PLCD3, TBC1D4, ECM1, RND2, PPP4R4, APOBEC3G, SORCS2, CCDC68, RAB33A, SYT7, FGFR1, PRKG2, EYA1, RASSF3, CNGA3, LGALS3, VWA5B1, RAPGEF4, NXPH3, CDR2L, MAGEL2, SLC35F1, NALF2, ASAP2, LRRN1, CLU, GAP43, CCDC188, TMEM151B, ZBTB7C, DPYSL3, CRACD, CTSV, SULT1C4, NHSL3, TMC2, PIANP, MTARC2, GPNMB, EPHA7, KIF26A, KIAA0040, POMC

Column: 41467_2025_56821_MOESM3_ESM.xlsx-Supplementary_Data_6-Supplementary_Data_6_Regulatory_network_between_RBPs_and_ASEs_in_bulk_RNA-seq
Genes (45): TBL2, BICC1, ESRP1, MSI2, STRBP, ZNF346, ACTN1, RRBP1, CCDC86, RBM20, SYNCRIP, ALDH18A1, MDN1, ZNF138, UBC, PPIA, TSEN54, RPN1, TCF20, UBE2N, CTNNA1, HDGF, ADK, RBMX, LRP1, RBM23, SEC61A1, HK2, POP1, ISG20L2, HDLBP, MYO5A, STAU1, RPS19, TFB2M, MBNL1, HNRNPC, PTPN1, TUBB, EIF2S1, TSLIG3A, P4HB, PPRC1, HNRNPUL1, TFRC

Column: 41467_2025_56821_MOESM3_ESM.xlsx-Supplementary_Data_8-Unnamed_2
Genes (2030): HILPDA, NT5DC2, CENPV, PDE4B, TRABD2B, IGF2BP2, COL5A3, LMX1A, SLPI, TSHB, RINL, FEV, IRF2BPL, ARHGEF5, LGI1, RHOC, ASIC4, EVC2, MET, PRSS22, CHRFAM7A, KCTD8, PRPS2, NFIB, SSX5, CKS2, EMP1, ENTPD2, TMTC2, NCAN, CAMK1D, ESRRA, MME, EPHB6, COMTD1, SCARB1, CDCP1, B4GALNT1, VSNL1, PPM1M, RND3, ZNF469, FANCG, KAZN, VSIG10L2, ZNF676, RTN4R, TCERG1L, ST6GALNAC4, FSTL3, MMP15, TAC1, SLC44A4, ARMC10, APC2, PRKX, SLC29A4, MMP19, MVP, OSBPL7, AEBP1, PTH2R, VWC2, EVPL, OLFML2A, PLEKHG2, SERPINA6, ADGRL4, CATSPERG, KLC3, SCN10A, GPD1, ST3GAL4, KANK2, STMN1, GUCY1B1, KCTD12, METTL27, PRKCD, MYBPHL, INSYN1, TIPE3, SOX12, SERPINA10, NMU, GAS2, CREB5, MECOM, KIF14, RAB3D, NWD2, TMPRSS15, ARHGAP33, GOLGA6L7, SUMF2, GBGT1, SLC2A4RG, TNFRSF9, PTPRN, HCRTR2, GPRC5A, DCC, IFFO2, CCNE1, PCDHA4, KCNH7, MXRA8, ITPRIP, PNCK, SLC35F4, FANCA, RCN3, ADAMTS14, AGT, ESRP2, TTLL8, MDK, PLCD4, EGFLAM, NRG3, IRGM, YBX3, ACTN2, TTC9, ECM1, BST1, UGT2A1, AK3, IL17RA, CREG2, ZBTB7C, GOLGA6L9, FREM1, SNCB, MRAP2, ENTREP1, FRMPD3, FZD1, ACVRL1, ENOX1, TGM2, F13B, SOX9, DENND2C, HCN1, BAHCC1, SNX33, LRRC3B, PODXL, CEP295NL, TMEM176A, BMP1, FN1, NELFB, SLC6A5, SBK1, SOCS3, PKNOX2, GRM8, ADAMTSL3, DKK3, ZNF716, NKD2, NETO2, GLI3, ZDHHC9, CBX2, TAC4, MSRB1, HGF, PRRG3, LRFN5, DLL1, GPX8, TLE2, DEPTOR, APOD, MUC12, VCAM1, GRINA, APCDD1L, UPP1, IGF2BP1, EPB41L2, ERG, EPDR1, BMP6, LRRC7, RASL10B, RASL11A, CHRNA3, KCNS3, CCER2, PTGDS, PTPRT, NEDD9, HTR1F, PCDHA5, DSP, FAM107B, CACNA1G, CRYM, GATA3, SCNN1G, AVPR1A, RAB3B, CEACAM16, AHNAK2, GPR6, TRPM4, SHISA2, F2R, ELFN1, SCN1A, ASPM, CRAT, ARHGAP20, PGM5, PLPPR3, BACE2, A4GALT, TYR, TLCD1, GPRC5C, CRIM1, TSPAN18, SOSTDC1, LRRTM4, GPAA1, EPPK1, CCN1, ZNF300, C1R, CKAP2L, NMB, CHL1, CRH, RFLNB, SGK1, C1GALT1C1L, CNTNAP5, KIF18A, ELAVL2, POMGNT2, CD248, CRB1, KCNT1, TP53BP2, PHLDB1, ADAMTS18, CDC42EP3, MCAM, GLDC, TMEM119, TESMIN, SLC5A12, TMEM97, TLCD2, TTK, PRL, SHROOM4, SLC39A8, LMOD1, CAPN2, CDCA7L, SPINK4, HAS2, TMEM63A, NES, ECRG4, EPB41L4A, PYGL, CT45A1, STRA6, RERGL, KCNH6, LRRC75B, TNFSF15, ANKRD18B, EBF1, TESC, CTSF, ASCL1, SAMD5, EIF4E1B, NTN4, SEL1L3, DCDC2C, VSTM5, TNFSF9, INHA, IGFBP4, NIBAN1, SST, NR6A1, PCSK2, TRIM47, ANGPT2, HNF4G, SAC3D1, YPEL3, SPX, GRIP2, IGSF5, VSIG10, EIF4EBP1, TRIP6, LRP4, HCN3, GALNT9, FAM184B, DPP10, ISL2, NXF2, NXPH1, CACHD1, MACROD1, SAMD14, ERBB2, LEF1, PSG9, AGRN, SLC15A5, TRPV4, CCN2, NOCT, ZYG11A, ERV3-1, CAVIN2, SERINC2, RPRM, IFITM3, SLC35D2, VAMP1, DIPK2A, SLC25A43, SATB2, ICAM5, LUM, CHRM3, KLHL1, PIWIL2, CFTR, GRIN2C, C1QTNF1, NOTCH1, ANO3, PDLIM1, TCF19, DOCK6, VIT, MYO1C, FMO1, NKAIN2, TRIM62, EPB41L1, PRLHR, XRCC2, TCF7L1, TSPAN11, SSTR1, EPS8L1, KITLG, A2M, NAGA, KREMEN1, ATAD3C, ADGRG2, RTKN, ODC1, TPRG1, DTL, FOXF1, KLF8, CT45A10, COL21A1, PHYHD1, GRIN3A, C3orf52, NRXN2, PLCD3, ANGPTL1, IL1RAPL1, WEE1, LPL, AKR1C1, RERG, SPTBN5, COL13A1, VEGFC, CHAF1B, APBA2, SEPTIN9, CYP2E1, BBOX1, DMD, TEX14, MFAP4, CAVIN1, GSTM2, IL1A, DPF1, PCDH11Y, PCYT1B, RTBDN, ZNF730, FLNA, CFH, SSH3, EYA4, COL4A1, CENPW, SATL1, PIM1, TRPC7, FBXO27, LOXL1, NCS1, ARG1, GCSAM, TUBB2B, CLDN9, LAMA5, PLA2G6, MUSK, RHBDL3, MC3R, PRKCG, SOX7, B3GLCT, HMOX1, ANKRD55, ZNF354C, BAIAP2L1, S100A4, SGO1, RGS5, IFITM1, DMRTA2, SEMA4G, BCL6, CLDN3, HYAL2, FAT3, SDCBP2, SPSB2, KLHL31, CTXND1, CCDC102B, GAL3ST3, ARMH1, IL1RAP, ZNF486, VLDLR, BMP2, SH2D6, HOMER3, PKP3, CNTNAP2, NPR3, S1PR3, PHLDA1, PXN, MKI67, TDRP, IGF2BP3, GALNT6, PTPRU, HSPB7, MYO18B, CIB2, CALCRL, ARHGEF2, DLGAP1, SH2B2, ZNF560, TULP2, FILIP1, EYA2, DISP2, ZNF28, CUX2, BEST3, ABCC6, CYP11A1, SAMD1, FUT9, SOD3, MGAT5, INHBA, NTN1, ABCA8, CALHM2, PRRG1, PARPBP, H2AC14, GPR139, SIX3, RACGAP1, NR2F2, LMO1, IGSF21, H6PD, MEDAG, PPP1R13L, CTSA, SCGB2A1, FBXO32, MAN1A1, TLE1, GRM4, SLC6A16, PGAP6, ADGRA2, ZNF320, LRRC4B, TRIM67, PLEKHG1, CAMK4, PDZRN3, COL1A1, IGDCC4, TES, ACER3, SUGCT, MGST1, PNLDC1, SPATA9, HRH2, NFKBIZ, LRP1B, FASN, EZH2, SMIM3, BTBD16, CLNK, SNX22, GNG11, CLEC2B, ARL4D, RRM2, FLT1, GJB7, MXRA5, CACNA2D2, TMC7, EGLN3, SLITRK1, FAM43B, PPARG, KCNA5, MSX1, TBX15, AMIGO2, SLC7A2, ZG16B, PPEF1, DIAPH2, THBS4, ACADS, PALMD, SYNGR1, SEMA5A, ID3, KCNE4, VIM, ADAMTS17, RPE65, PMFBP1, KCNG3, SRPK3, FAP, CTDSP1, CSMD3, KHDRBS3, ADAMTS1, SLCO1C1, LAMC1, SLC9A1, ADPRHL1, ARSF, ENPEP, ARMC12, SRPX, OSR1, HDC, PTGFR, RHEX, WDR93, FAM237A, ADAMTS5, SEMA3B, C1S, LRRC17, BICDL2, FLNC, NOTCH3, CLDN7, CELSR1, NPPC, CHODL, TRIM6, ADM2, LAMA3, CRTAP, MMP14, CENPA, GLUD2, CRYBG3, ADM, IDH1, DUOX1, CECR2, CTSE, TFPI, ABLIM3, MN1, THAP11, MANEAL, PRELID2, SLC6A9, COL4A2, KIF26A, LGI2, CLIC6, EYS, PPP1R17, ABI3BP, FOXJ1, ILDR2, NOS3, PDLIM2, CACNG8, RIMS3, OSBPL10, FSHB, ACHE, SOCS1, NUP210L, ACADL, OXGR1, DMRT2, H2AJ, GLI2, ELF3, NYNRIN, SGCZ, HPCA, RECQL4, FBLN2, CLCNKB, ZBTB10, SEMA7A, MDFI, CDC20, TRPA1, HS6ST2, A2ML1, TEX26, LDLR, H2AX, PRSS56, C1orf226, SMOC2, SLC35F1, EFNB2, PLEKHA7, DCX, DCHS1, CX3CL1, ANOS1, PCDHA11, NDNF, CLXN, NTSR1, DENND5A, TAFA5, DLC1, LGALS1, KDR, RSPO2, DAB2IP, PLEKHG5, POTEG, CPXM1, POTEM, SLC17A8, SDR16C5, ESR1, PRAG1, ZFP69, TMEM250, TRPC6, GNB3, HSPB1, CLDN4, MPL, CCDC197, ADAMTS12, ISLR, GDPD2, EPHB3, CACNA1A, TMEM132C, DNASE1L3, KHK, NACC2, HSPA2, CDH4, CPTP, NPFFR2, VSTM2A, DCN, RGN, RXFP1, SNTA1, CENPU, PXDN, TBX19, ALDH4A1, LDB3, CA14, KIAA0040, CDYL2, AMOTL2, HMMR, SARDH, CDC25A, SCARA5, PIANP, IL6, SPP1, KCNK15, PLB1, CYP4F3, EML3, SH2D3A, POPDC2, RARG, ABHD1, TIMP3, ANKRD50, TNFAIP6, PLEKHG3, TSPAN9, CPNE9, HTR2C, VCAN, ZNF703, CHI3L2, PTMS, CLMN, HFM1, CKAP4, LTBP2, CALN1, FLVCR2, HPGD, CP, SLC27A3, ECE1, FOLR1, C16orf89, TNNT1, RAB13, NELL1, GOLGA7B, ZNF888, ZNF208, IGFBP5, TESK2, ARAP3, NEK2, ZNF679, ATP1A3, SAA1, WWC2, ARSA, GDF15, RAB3IL1, PPP1R14B, GABRD, CLU, KIF2C, SMPDL3B, VGF, EPYC, SLC38A4, MYLK, FBLN1, GOLGA6L10, AGMO, ELN, NEUROD2, SIPA1L3, TRAF4, PLK3, PCDH7, NXF3, USP43, TMEM176B, SEMA4B, ABCC9, TFR2, B3GALT1, CBFA2T3, SCARA3, NDST4, MYH9, ANXA2R, COLGALT1, PEA15, LGR4, TMSB10, C1QTNF2, NAT16, KCNJ8, EPHA6, MAEL, CASTOR2, ADAMTS2, FBLN5, WBP2NL, CD320, FAM111B, ADGRD1, TLCD3B, ITGA7, KCNE1, SLC17A9, IGF2, NQO1, SHISA4, SH3BP4, CALB1, CHRNB2, SLC5A8, SLC27A6, SLC9A9, CTNNBIP1, PSD2, CACNA1E, VSTM4, SYK, NXN, AZIN2, PHLDB2, PAQR8, GPC6, ECHDC3, MXRA7, GRB14, EPHB2, NTAN1, SERTM2, SCUBE1, TRABD2A, COL28A1, COL27A1, SNAI2, DCDC2, CD109, BRINP3, PIEZO2, ESM1, GALNT14, GRIK2, KIF7, FMO4, MEGF10, SERPINF1, XKR3, TSPAN1, MYO3A, OLFML3, AJAP1, HSPG2, RASSF3, NPR1, RBPMS, MTMR11, DZIP1L, IQANK1, KCP, NECAB3, ITGA5, NOTCH2NLC, SH3PXD2B, FGFR3, CNN2, CEBPB, FMOD, STRIP2, FBP1, GRM7, CNTN5, ZNF823, LAMA2, FAIM2, LY96, TRIM3, SDC4, HSPB6, SHISAL1, TKTL1, H3C13, PTPRO, MTCL2, VASN, NRIP3, SSC5D, GRID2, ZNF365, DTX1, CHRNB1, SLC16A2, BLM, IRF6, EDNRA, GRIN2D, KIAA1549L, TSC2, ASIC3, PABPC5, ZNF853, AR, LPAR1, FAM78B, PRSS8, RMI2, PCBP4, CACNA2D4, SEMA5B, PDE1C, CITED2, PLEC, MELK, LLGL2, DPEP1, RASSF6, S100A6, GLT1D1, PCDHA2, ECI1, E2F7, ZIC1, KIAA1614, RBFOX1, CIMAP1B, SETBP1, SLC7A11, ZSCAN1, NPEPL1, BCL11B, HOGA1, PDGFRA, LDAF1, FBN1, CNTN6, PNMA6F, EPHB4, VASH2, SPC25, BRINP2, NHLH2, PLAT, SEMA3F, SH3GLB2, PCDH10, GALNT12, TPO, NEB, MANSC4, CHCHD10, DEFB132, ANGPTL4, NENF, SLIT2, PGM2L1, KRTCAP3, TRDN, NR5A1, SCNN1B, LANCL3, EBF2, SV2B, ZNF385A, PACSIN3, NEDD4, RNF212B, EMCN, ADGRL2, PNP, MAP1LC3A, CEBPD, CCNJL, MT1E, POTEH, BTG1, ZFPM2, PCBP3, FBLIM1, HGH1, SORT1, OIT3, ACKR3, PLOD1, CIMAP1C, SEC14L6, FST, FAM20C, CYP2C9, ANKRD18A, PACSIN1, ZNF878, TGFB1I1, FAM50A, CPNE5, C12orf75, PCOLCE, LUZP2, MLIP, ANK1, ODAPH, PITPNM3, ROR2, TCN2, ACO2, STMN4, ANKRD30BL, WNT9A, S1PR1, PIK3C2G, BFSP1, AMHR2, RENBP, LYPD6B, CDH13, RAB17, BAMBI, QPRT, PABPC4L, CDCA4, IGSF9B, CPNE7, NPAS3, IGFBP2, CNBD1, FAM110B, SOX4, PTPN3, SYT9, LEPR, TEK, SP8, GFPT2, ARHGAP42, RAB34, ANKRD33, PPARGC1B, VSTM2L, KATNAL2, GTSE1, YPEL1, KIF21B, KIRREL2, B3GNT7, POSTN, PCDHB15, ADCYAP1R1, ANKRD35, RHBDL1, FOXP2, AMDHD2, ROM1, NANOS1, NUAK1, ABCA2, INAFM1, FADS3, PGF, PENK, LTBP3, CCDC78, SFRP1, ANKRD33B, RGS3, NHSL3, LMNA, CDK18, POMC, NRK, FGF19, STEAP3, TSPAN8, FAT4, COL5A1, MMP1, NREP, NEURL1B, ASF1B, NWD1, TRIP10, SPRY1, RELB, CAV2, KCNK2, OPCML, FRMPD4, GMPR, FAM171A1, ACSF2, OLFM3, CLDN18, NDST1, ST8SIA1, POF1B, CA12, RSPO3, FBXO17, WSCD1, NTNG2, COL17A1, MAOA, UGT8, SEPTIN3, TUBB4A, TRHR, KCNIP1, ZNF385B, KIFC2, TGFBI, WNT4, RAB38, GABBR2, CXCL13, COPZ2, CATSPERB, TACR1, TMEM190, ADSS1, EDN3, RAC1, GUCY1A2, C8orf88, CA10, CDH22, MPZL2, NECAB1, KCNAB2, SHF, RAMP2, SMIM10L2A, COL19A1, FBN2, ENO3, CNTNAP3, PBK, ZNF738, EXTL3, ENPP3, SCD, PRAME, LRRN3, PRTG, CDC42EP1, CELF5, FNDC4, RNF175, LAMC2, SLC25A33, SPR, ITGA2B, MISP, BUB1, ZNF124, SVEP1, FEZ2, CHST2, BBC3, MEX3B, EBPL, SLC19A1, DHCR24, H1-10, COL23A1, SPSB1, ECEL1, GYG2, CD177, LRFN2, PPFIA4, SLC6A8, MEX3A, TNNT3, SORBS1, XKRX, EDA, CSRP2, RCC1, TCEA3, MAPK12, COL9A3, CCDC71L, SLC38A11, PDE1A, NDRG2, ANGPT1, ERICH5, ZNF69, PHF24, LIPK, TBKBP1, SAMD11, MT1X, LYPD1, LRATD1, PAQR9, PCDHB5, LPCAT4, CMTM3, SLC1A6, ENAH, CRISPLD1, RORB, DNMT3B, LYPD5, SACK1D, SH3RF2, NOXA1, BRCA2, FCGR2B, KCNIP3, ANPEP, LAMP5, GSG1L, EFS, NID1, NIBAN2, C3orf80, ENTPD3, PINK1, ALLC, LY6H, GALK1, EFNA1, COL18A1, CPXM2, BMPR1B, TMEM132B, RAB37, FBXO6, NTS, PRKCE, GGH, NRM, ROR1, CDHR5, FZD10, KCNK3, PLCH2, WDR72, FRMD4B, COL14A1, FMO5, MEIS1, SNCG, GINS1, HIF3A, RCCD1, PPP4R4, EGFR, ZNF860, PMAIP1, IBSP, H3C3, COL26A1, TIAM1, AMIGO1, AVPR1B, SLITRK5, M1AP, UPK3A, MDGA1, ZNF367, KCNQ2, WSCD2, MLXIPL, COL8A1, TNK1, RBM20, GFRA1, OLAH, KCNH5, NHERF1, INSYN2A, CD34, SYN2, ANKS6, JPH4, EPHA10, ZNF135, BMAL2, YAP1, NOTCH2, AGR3, TJP3, GPC5, GSTM4, POGLUT3, SPAAR, KLHDC7B, PSG8, RAB15, SLCO1A2, NAGLU, CKMT2, PYGM, ATP6V1C2, CHRNA7, NME4, GRIK3, TMEM98, SERPINE2, TUSC1, PSG5, AKR1C3, UAP1L1, SPACA1, COL6A2, CHST3, KANK4, BOC, RGS4, LGR5, GRP, CCDC141, EHD2, PLK2, TRPM3, S100A16, MYLIP, CHRNB4, CGREF1, NPTX2, INF2, DHRS2, TMEM64, FLRT2, GPC4, NFIX, NAA11, GNA14, LAMA4, SLC39A4, SDK1, SNTG2, TICAM1, ADAMTSL4, IGSF11, GLRA2, PLEKHH2, KIF11, C1QTNF4, PRX, CXCL12, XYLT1, TBC1D24, UNC5B, KCND1, MT2A, HS3ST5, CERS4, RRAD, SLC11A1, FHL3, H3-7, TPX2, RBM38, BTC, ZNF610, RTN4RL2, SCN5A, SLC10A1, ZCCHC12, TMEM35A, ATP1A2, MS4A8, ULK2, CDR2L, FSCN1, ELAVL3, SCART1, OAF, SMTNL2, GRIA3, TCFL5, RILP, TRHDE, LRRC73, TNC, MARCKSL1, HPN, TP53I11, SPON1, ITGB6, GATA2, FREM2, RAB26, GJC1, STYK1, MT1F, IGLON5, STEAP4, SYNC, CD24, ARPIN, HES1, IL20RA, SERTM1, GCLM, MICALL1, GRTP1, SREBF1, NOS2, BEND7, STC1, COL6A3, IRX6, WIF1, PAH, PRG4, HCN2, TMEM132D, SLC47A1, IRAK1, CAPN1, DCAF12L1, MYORG, PTPRF, KCNA3, RRAS, TWIST2, RCC2, CLMP, NECTIN3, ALPK2, PCSK1N, H2AC11, CUBN, CDH2, CERKL, OSBPL5, FOXM1, MYH11, KCNA1, RP1L1, MYH14, KIF19, ZNF395, SLC2A3, ACOXL, VWA5B2, NUAK2, ITPR2, ARHGEF10L, VAV2, ZNF704, PTER, EPS8L2, SNED1, SSX2IP, EPS8, MCHR1, COL11A1, TEAD2, ATP2A3, TACR3, HECW1, CLIC4, FGF14, FSTL1, PPP1R1C, SIX2, PPL, CRACR2B, SMTN, SSTR3, H3C2, CCNF, FAM78A, GPR39, RHPN1, JPH1, PTK7, MOXD1, UNC5C, ESPN, SCN1B, NR2F1, KIRREL1, SYDE1, SUSD1, GAL, GHR, GPSM1, ROBO1, HS3ST4, SLC16A12, PSG6, C11orf96, ETV4, CDH11, MAPK11, SLC25A29, PLD1, LYPD6, ADRA2A, LAIR2, SEMA3C, NALF2, IRS1, GDF11, PLEKHG6, C1QTNF6, SLC2A5, HAS3, S100A13, CORO6, SCRT1, FAM107A, NPY, FAAH, IL1R1, SPOCK1, KCNH3, TNS3, ZNF385D, CDH17, STK32B, GABRG1, MYC, TSHR, NUPR2, ADAMTS4, PPP1R36, BCHE, GLUL, SALL4, POLE4, RIMS4, CORO2B, GZMK, DGKK, PTX3, NLGN2, CRISPLD2, CBLIF, CHAD, MFAP2, BCAR1, MMP3, KRT19, EXPH5, ABTB2, LOXL4, KCNC3, PLS3, HOMER1, HMGA2, TTL, MLF1, PROCR, KLHDC8A, CCDC8, ZNF816, CDHR1, ALKAL2, ID4, JUN, SMIM24, ZNF681, SOX14, RHPN2, PCDH19, MEI1, CD163L1, SFTPD, TUBA8, PDE6B, STARD9, ZNF665, RTN2, INSR, RASAL1, ADAM15, PPP1R14A, FLOT2, LAMB2, SEZ6, PPM1N, PSRC1, SULT1C2, EZR, ABCA3, HK2, AZGP1, TMSB15B, CDCA7, EVC, C1QL1, PLEKHD1, RHBDF1, FAM117A, TCP11X1, PLOD2, MAP3K19, MAGEC2, NGFR, ADGRB2, MARCKS, PRMT8, ASS1, SLC1A5, PTDSS2, ASTN2, PARD3B, ST8SIA5, CCDC33, ELOVL2, PCDH17, COL6A1, SORCS1, KCNJ2, SLC67A1, TMEM201, AFAP1L1, CSF1, ID1, NKAIN3, RASSF9, CHST9, SERPINE1, FAM171A2, SEZ6L, FBXO2, FYB2, SFRP2, BDKRB2, VANGL1, CRTAC1, CPNE2, MYADM, CNKSR3, ERBB3, METRNL, CLCNKA, P2RX2, MAP3K6, LIFR, PHLDA3, MMP2, DDR2, TPM2, COL1A2, ZNF98, MEOX2, STXBP6, SLC2A14, SORD, LMOD3, SPAG4, GPC2, QRFPR, MEGF11, CD207, BIRC5, PPP1R18, LOX, BSPRY, SLC38A5, TMIE, SNTB1, IGFBP3, CENPI, PLA2R1, TENM3, ZNF579, DDX43, NOS1AP, HUNK, DIRAS2, RIPK4, GALE, PRR16, NPDC1, CRYAB, POU6F2, TOP2A, TRMT9B, CYSLTR2, TMEM108, SLC8A2, CNBD2, DRP2, BEND2, RIMKLA, SLC16A4, LOXL2, PSG4, TNS2, RHOB, TMEM132A, EDNRB, GSDME, TNFSF11, SDC1, FZD7, P4HA3, NPTXR, CAV1, F8A1, BCAM, ITGA10, CD44, IRX2, THBS1, TRIOBP, KIT, PAX6, DOCK9, NUDT19, ADAMTS19, CDH20, RUNX1T1, HSBP1L1, TGFBR3, PAPPA, SEMA3E, ZNF90, CDCA8, MUC5B, CACNG7, EPHX1, ATP2B3, EPHA5, JCAD, SNX10, VANGL2, OBSCN, EFNB3, PPP1R3A, MFGE8, GRIA4, ASAP3, FMO3, GJA1, ZNF804B, ID2, PRRX1, SLCO4C1, RAB42, ANGPTL7, SEMA4F, LIPN, ONECUT1, REEP6, EMILIN1, ANKRD6, CDH7, SMIM10, POC1A, CENPF, CCL28, ZNF467, TCIM, PLCB3, ARHGAP23, LGSN, PCED1B, MARCHF9, MMP20, PTGES, PSG1, ULBP1, NCKAP5, S100A11, AGTRAP, PYROXD2, KLHDC8B, RFX8, LIN28B, NKAIN1, FOXO6, CRABP2, GBX2, NFATC4, PCOLCE2, ITGA8, GRIK1, STC2, TMBIM1, CELSR2, SEMA6A, GPC1, WDR86, SPATS2L, LTBP1, NR0B1, ADAM12, REXO5, NOX4, USP2, CYGB, SORBS3, S100A10, CHEK2, LAMB1, PARVA, COL2A1, EFNA2, MAP3K20, ADAMTS10, SSC4D, COLEC12, CLEC4F, VIPR1, ADRA1A, PKDCC, C11orf87, SEL1L2, SERPINH1, PRSS12, WWTR1, TGFBR3L, PDGFRB, LAMP1, SAP30, ATG9B, PKD1L1, NNMT, ASMT, GARNL3, NSG2, SHISA9, CDK2, BRIP1, LMTK1, LGALS3, SEPTIN4, ABHD12, HAUS7, GRIN1, ADAMTS3, DLGAP5, SIPA1L2, NUPR1, BGN, SLC32A1, EFEMP2, BCAR3, BMP4, ITGA9, OSMR, HMGB3, NXPH4, GSTT2B, COL5A2, CCDC200, PRXL2B, EPN3, SKIDA1, CHSY3, CLDN1, RNF112, PROM1, RND1, GFRA2, ARHGEF4, PCDH18, ADGRB1, COL3A1, FSD1, TSR3, RASEF, NPW, TEAD4, TRPV3, ZNF804A, GNGT1, GPR26, ETNK2, SLC26A6, TOP1MT, PKHD1, NGEF, PPP2R3B, CHRDL1, PLCXD1, SOX15, CA8, GFOD1, FABP6, PLIN3, SLC6A3, PCDH9, PIGZ, MT3, ASXL3, KIF12, SLC25A23, TMEM51, ANXA11, SLC25A1, SPARCL1, TEAD3, CABP1, STAP2, RAMP1, WFDC2, SOX3, IRX3, DUSP15, SMOX, HMCN1, GABBR1, VAX2, UACA, DDIT4L, INHBE, PTP4A1, SAA2-SAA4, SPEG, CLSPN, LRP5, IL17REL, IER2, ANKRD13A, ENTREP2, KCNQ5, TRPM8, TM4SF1, SLCO4A1, SIGIRR, RGS11, IFFO1, ANKRD24, COL25A1, C6orf141, MMP16, KCNQ1, COL16A1, BMP5, DNAH11, ANO8, IGFBP6, PURG, PROS1, MNMIP1, DUSP1, PDZD4, RILPL1, HPX, USH1C, RGMA, INPP5E, SPOCK3, MEIS3, ADGRL3, PIP5KL1, GALR1, RHBDL2, ITIH5, HTR1E, COL6A6, GREB1, NRBP2, TMEM47, CACNA2D3, ITPR3, PLA2G1B, GRAMD1A, DHRS11, SLC9C1, GCNT2, LCN12, CTNNAL1, CAPN13, ST3GAL2, TRIM65, APLF, DLL4, MGAT3, ZNF792, DOCK1, RHOU, PRR15L, GABRE, TDRD12, CCDC69, CSMD2, PLXND1, MGAT4B, MAFF, GRK5, ESCO2, PTGER3, TSKU, STX1B, SLC24A2, CACNB3, CACNG4, SAA2, P3H2, FGD1, PLAC9, TWIST1, AHNAK, HIP1, NEUROD1, LMCD1, MSC, MPP3, CCN4, SMARCD3, FABP3, POLE, SMIM10L2B, PCP4, ITGA6

Column: 41467_2025_56821_MOESM3_ESM.xlsx-Supplementary_Data_8-Unnamed_4
Genes (980): GABRD, NEDD4, UTS2, PDCD1, SH3RF2, B3GAT2, SLC38A12, CHRD, TXK, CARD14, CLEC2D, PPP1R14A, BATF, LTF, RAB37, RPP25, ADAMTS14, MAD2L1, FMO3, CLNK, PCDHA13, GPR63, ADARB1, TTLL2, CKS2, PLAC9, HES6, ZAP70, DPEP1, PYROXD2, MANSC4, DEPDC4, NPTX2, NT5M, ANKRD33, MPP4, NAA11, SUCNR1, GRIN3A, KLRD1, GALNT6, H2AC14, MMP17, PAX5, PSG9, WASHC2C, FANCI, SALL3, MSC, HJURP, DEPTOR, GABRA1, PHYHIP, ABHD17C, C1GALT1C1L, MXD3, LAIR2, IRX3, SI, DBX1, IMPA2, CCER2, CKAP2L, CDCA3, DCHS1, ACE, KCNAB3, ARL11, DSCC1, PURG, TMEM150C, ZBP1, GPR39, CPXM2, SCNN1A, ZNF730, ZNF521, DRP2, SHF, KCTD1, BMPR1B, SOX15, FER1L6, NTRK2, ANGPTL1, GRN, GNAS, PSG11, STMN4, TAFA5, MLIP, C16orf89, F13B, SPATS2L, C3orf80, KCNMB4, TNS4, NCAPH, MRPL15, H2AC13, OXGR1, HTN3, LEFTY2, RBFOX1, PTPRB, ADCY7, ROBO2, RELL1, STK32B, SEMA3E, OLFM1, NOS3, CAVIN4, LGSN, BAIAP2L1, EFCC1, GRIP2, PI4K2B, GABBR2, NPY, STYK1, ARSL, VILL, REXO5, LRFN2, LIPH, LHFPL6, FEV, FAM237A, PGM5, FAM174B, TRAF3, CCN3, BRCA2, CTLA4, C1QTNF4, UAP1L1, HTR1F, SPESP1, KBTBD11, CNTNAP3, SP100, KLHL31, TRPC5, ERCC6L, NETO2, HTR4, BIRC5, AK5, EVL, GPM6B, IL7R, PNPLA7, FREM2, ASB4, LUZP2, NCAPG, PHF24, PCSK6, HLA-E, CCNA2, NOX1, SRD5A3, HTR5A, THBS4, TAC3, TRAT1, CDCA8, PLCXD1, PSMB8, CNTNAP3B, SH3PXD2A, SPMIP7, ANGPT2, PCDHA4, AKAP3, WDR62, GPR143, SLAMF6, PMFBP1, SLC8A3, CLSPN, TMEM273, PKHD1, NLRP11, UBE2C, S100A4, MKI67, ANKRD33B, PTTG1, LRP5, FAAP24, TMEM158, PRDM8, AZGP1, TMEM233, KIFC3, GBX2, QSOX2, RNF112, CYP21A2, ATP8B4, GASK1B, POU1F1, LRRTM4, LOXL1, CTXN3, DIO2, CLVS1, GABRA4, ADAMTS18, ACOXL, CDR2L, ZNF69, COL20A1, CPNE2, TEX11, TMEM51, CARD16, PSG4, ARHGAP11A, SMC4, ODAPH, KIF20A, FYB2, MOCOS, NEUROG2, KCP, S100A6, SHISA3, SLC10A1, COL6A6, MAB21L3, CTSH, PSG5, C6orf141, OCIAD2, WASHC2A, NDST3, FOXM1, SEZ6, HLA-B, GAS2, NMB, CDC6, KIF18B, NUF2, THSD7A, PLK1, PPFIBP2, PTGER3, SPC24, GCNT2, SCARB1, METRNL, RASSF9, MAGEC2, MAP3K5, CDCA7L, MET, CNTN6, PLEKHG1, CENPI, FOXF1, VSTM2A, DET1, DMRT2, NPBWR1, MGST1, ABCB4, PARPBP, GMFG, AFF2, PRR5, CALCR, RFPL3, RCN2, KITLG, LTBP1, GPC2, CBFA2T3, TMEM169, PPP1R3C, DEFB1, TBX4, TMEM54, PCDHA3, ABLIM3, AMDHD2, PCDHA11, KNL1, SYT1, ADRA1A, BEND4, CENPM, THBS2, ANXA10, ARSF, MYO18B, IGSF21, PRR11, DTHD1, PTPRR, SLCO2A1, RTL9, RAB17, CECR2, AMH, MYO3A, PSG6, RAB38, TAC1, SNX30, CHRFAM7A, RAD51AP1, ZNF239, DNASE1L3, NOX4, SLIT2, TYR, ATP10B, APOBEC3C, TNR, CLDN23, CENPA, INSYN2A, P4HA3, ALLC, SLC26A4, EXO1, TMEM132B, TPP1, SIX3, RENBP, BEAN1, TEC, AVPR1A, EPB41L4A, NKAIN1, ARHGEF4, HS3ST5, ELAVL3, APOL1, KIF12, MGAT5B, BFSP2, NDC80, CD69, MSRA, PYHIN1, NTSR1, MCTP1, EPHX4, HLA-G, EIF4E1B, PSG8, SHISA7, FABP6, ASIC2, PENK, S100A16, SERPINA10, CLIC2, RBBP8NL, FABP3, IKZF1, MTNR1B, KIF14, KIRREL2, B2M, E2F3, NEXMIF, TLE4, ECM1, PLK4, CCDC28B, SEMA3F, CYP2C9, H2AC16, SERINC2, MAP4K1, WNT10A, WSCD1, RBM38, ECT2, IL1RAP, NAT1, LOXHD1, CMTM3, SPRING1, COL9A2, HLA-A, DBH, GULP1, RGS14, MELK, SARDH, SPACA1, C1QL3, ZWILCH, TRAF3IP3, SELL, ACSS3, CENPK, XKR3, TRIM6, NWD2, CENPF, EFNB2, SHISA9, CLEC4F, ITPR3, KIF19, CFAP58, ATP8B1, PLCXD3, TXNDC8, FGF9, ARK2C, TNFRSF13C, ITK, PLAC8, PXDN, SCML4, TP53I11, EOMES, ENKUR, CNGA3, INSYN1, RFC3, RPH3A, RELL2, ANO10, MARVELD1, SLC6A16, SAP30, TRHDE, MIMS2, RGS8, GALNT14, MS4A1, SEMA6A, PATL2, SLC35D2, CXCL12, CDCP1, SAGE1, LGALS3, CPXM1, SLCO3A1, SOD3, CARD11, ENTREP2, CRTAM, NLGN4Y, GTSE1, SLC38A4, TYRP1, VGF, PZP, NEK2, CEP55, PDZD4, E2F2, ASPM, DGKD, PSTPIP1, VEGFC, VEGFD, PPP1R3A, PLS3, DLGAP5, HUNK, PNMA6A, TMEM132D, SLC25A18, ZNF367, OR2M4, RXFP1, CHRNB4, BRINP1, AURKB, USP9Y, TENM1, KCNJ2, XKR6, CDCA5, KAZALD1, ALDH1A2, COTL1, NPTXR, COMTD1, ABRACL, SATL1, FAM163B, CD58, SKP2, CRHR2, POC1A, GABRA3, NUDT4, POLQ, LUM, RASAL1, TRPM8, BFSP1, TESPA1, NT5DC2, NEUROD2, MOXD1, COX7B2, TRHR, DTX1, ATAD3C, ADAMTS17, OR2M3, NPAP1, ACTBL2, THEMIS, GABRE, LEF1, KCNS3, CSDC2, NXF3, SH3RF3, CELF5, FAM78A, FAM24B, CD101, ST3GAL6, CASP4, APBA2, PRKX, ATG9B, SEL1L3, GPR150, CORO2B, H1-5, PCLAF, ZNF491, MYT1, HPCA, NKAIN2, NXN, CDH17, MSRB3, C1QTNF2, SH2D1A, DOC2B, IQCJ-SCHIP1, GPR50, MEI1, LRRTM1, ZNF831, CMTM2, PAH, NGB, TSHZ3, KCND2, KLKB1, CDKN3, KIF23, ORC6, LYPD5, RRM2, DLL3, CEACAM1, BCL11B, SORCS3, TEAD3, CD96, ANK1, IQGAP3, LMNTD1, ESCO2, SLC17A6, GLT1D1, NRAP, NXPH1, SP140L, ANXA11, GSDMD, DOCK11, ARSJ, NLN, TLCD3B, HTR1E, DACH2, OR7A5, NCOA7, BCAT1, PSG1, PTDSS2, ACADS, TPBGL, ZNF610, PTPRT, KIAA1217, DCAF12L1, ITGA9, CCBE1, NTS, ESR1, SCGB2A1, KIFC1, NCALD, OTOS, SV2C, LIPC, SHCBP1, MUCL1, IBSP, PATE2, RHOH, TCF19, SYT13, UGCG, CD207, CD27, RACGAP1, MCM10, GHR, TMEM44, APOL6, FAP, GMIP, MMP20, SPP2, COL19A1, KLHL13, GJB7, NLRC5, NIBAN1, LRRC26, TIAM1, C3orf52, ARHGAP6, DIAPH3, C4orf50, WNT4, SLC14A2, IRX6, ANGPTL2, CDT1, TROAP, FEZF1, PSG7, DAPK2, HLA-C, DOCK10, NHSL1, CENPU, LCP1, ENPP3, TGFB1, FAM163A, PPEF1, TBC1D31, FAT2, FRRS1, PRKCH, NUP93, SMC2, SEMA5A, TLNRD1, SGO1, B4GALNT4, SKA3, CRISPLD1, XG, PTPRU, MSR1, P2RY1, HHIP, H3C3, BUB1, MC3R, CDC25C, CNTFR, XKR4, SPTSSA, PREX2, MLXIPL, HMGB3, GAREM2, ZNF215, IL17RA, RPS6KL1, SLC15A5, DPP10, SFMBT2, ARHGAP25, NEIL3, CDH4, IGFBP2, SLC39A2, GPR26, CD177, THSD7B, PRL, CT45A10, SPRY1, ATP6V0A4, RBBP8, KCNIP3, PSMB9, SGTB, CATSPERG, SCRT1, DRD2, FAM111B, MYH15, CPPED1, MMP24, CDYL2, CELF2, EPB41L4B, GDPD5, KAZN, WNT16, TACC3, HLA-DPB1, PDLIM4, SH2D3A, TNFRSF9, ANO3, RNF103-CHMP3, ITGA7, HHLA2, SLC9A2, BACE2, VNN2, SLITRK6, LRRCC1, GPSM3, RBM20, ZNF878, ZNF704, ZBED1, WNT6, LANCL1, RFLNB, DUSP5, HMMR, LCK, TOP2A, STC1, LY96, COL9A3, ANKRD30BL, SLIT1, CD3E, PARP15, TNFRSF14, CHRNA7, RAB34, DTL, AGAP2, SCHIP1, NT5DC4, CORO1A, LPL, EPHA5, SERTM2, KLHL42, DOCK1, IGSF10, SEMA6C, HPCAL1, CILP2, FAM167A, FCMR, MDGA2, TMEM140, SYTL5, OTULINL, LRRC63, PIK3AP1, NCAPG2, ADGRG1, TLL1, HEY2, TPX2, ARHGEF10, LRTM2, AKAP12, PLXNA2, CASP8, IL4R, KIF26B, GRIK3, ANXA2R, HLA-DPA1, ANTXR2, ASS1, AJAP1, MSN, ALK, TMEM98, BHLHE22, QPRT, RGS17, GPR139, SLC2A5, PBK, SCN1B, CEACAM16, ADAM12, APBB1IP, NIPAL4, H2BC17, ZNF679, ADCY8, GRID1, IRX2, UHRF1, ADAMTS6, GIPR, ERMN, EME1, TMEM144, FZD10, ZWINT, P2RX1, RIT2, FBLN2, WWOX, GNA14, KIF11, ALKAL2, POF1B, FRMPD3, HMCN1, GRIN1, ITPRIP, TSHR, TTK, ANKFN1, PDE1A, ISX, SKA1, FOXRED2, PNLIPRP3, SHC3, NLGN4X, ICAM2, CD3D, ACSM4, BUB1B, PCDH11Y, DPYS, HEPACAM2, IKZF3, C1QL1, RAB6C, CD2, PCDHA2, GPR174, SPATA22, PCDH11X, FOXQ1, ANKRD2, PIK3IP1, SLC36A1, GCSAM, PPP4R4, PTPRE, IRS4, SLC25A31, SLC22A1, RHBDL3, HTR6, CD99, NGF, CD63, DNAJC12, VAX2, MYOM2, FANCC, LTB, SERPINA6, SMPD3, OR2A7, KHDRBS3, KCNIP1, ZNF716, ZNF563, BRIP1, ACOT4, UGT8, MCM6, TRPA1, CCDC192, CACNG4, KCNAB2, FAM3B, GRIK2, CD163L1, NTNG2, IFIT3, C5orf47, IL23A, IGFBP4, MPPED1, SLC47A1, LPAR4, EDNRB, ANLN, SAMD14, S100B, HECW1, SHISAL1, KCNH4, NUDT4B, CPS1, ZNF711, TPO, CDC45, PDE11A, GLDC, ADAMTSL3, XIRP2, TSPAN8, UBE2QL1, DUS2, B3GNT8, GRB14, SOX7, WIF1, SLFN12L, CAPN13, PCED1B, NPHS1, IL18R1, CA14, GPR171, HGF, TMEM271, SULF2, CSMD2, APCDD1L, NRN1, GALNT5, TNFAIP3, PCK1, RAD51, CD3G, SLC6A15, TCERG1L, TRPV3, H2BC14, SLC9C1, ANKDD1B, TAP1, NOS2, ABCG8, BAALC, DDO, ANGPT1, GDAP1L1, SLC27A2, SCN10A, POPDC2, GRM5, SYK, HLA-F, NXPH4, DCDC2C, LIMD2, SDK2, KIF15, AGAP1, PIP5K1B, VAV1, POC5, MAT1A, PLXNA4, NUPR1, CENPE, NMU
